Paper: PMC13705160
Gene lists read by software from the paper's tables and supplementary files (Rummagene). Names were converted to human gene symbols, whatever the organism studied; row order is not kept.

Column: v1.xml-Table_2-Gene
Genes (6): APC, CD274, KMT2C, KRAS, MSH3, NOTCH3

Column: v1.xml-Table_3-Variable
Genes (11): CCND1, CTNNB1, CXCL9, ERCC6, FANCD2, LIF, MIEN1, OCA2, PDCD1, RAD51B, SLC2A3
